Paper: PMC8282182
Source: Rummagene, which extracts columns of genes from supplementary tables. Genes are given as human symbols even where the study used another organism, and not in the table's order.

Column: fcimb-11-675414.nxml--Biomarker
Genes (8): CCL2, IL6, CRP, CCL5, CXCL10, AGER, IL10, ICAM1
